Paper: PMC11026094
Source: Rummagene, which extracts columns of genes from supplementary tables. Genes are given as human symbols even where the study used another organism, and not in the table's order.

Column: elife-91037-supp1.xlsx-Supplementary_file_1c-Unnamed_1
Genes (40): KRABD5, ZKSCAN1, ZNF10, ZNF100, ZNF101, ZNF107, ZNF121, ZNF195, ZNF254, ZNF267, ZNF274, ZNF302, ZNF331, ZNF33A, ZNF350, ZNF43, ZNF430, ZNF431, ZNF433, ZNF44, ZNF480, ZNF490, ZNF493, ZNF506, ZNF641, ZNF655, ZNF66, ZNF675, ZNF708, ZNF714, ZNF721, ZNF75A, ZNF791, ZNF814, ZNF83, ZNF844, ZNF85, ZNF891, ZNF91, ZNF92

Column: elife-91037-supp1.xlsx-Supplementary_file_1d-Supplementary_file_1d_Interactions_between_TE_and_transcription_factors
Genes (480): ADNP, AEBP1, AEBP2, AHCTF1, AHDC1, AHR, AIRE, AKAP8, AKAP8L, AKNA, ARID2, ARID3A, ARID5A, ARID5B, ARNT, ASCL1, ASH1L, ATF1, ATF2, ATF3, ATF4, ATF5, ATF6, ATF6B, ATF7, BACH1, BACH2, BATF, BATF3, BAZ2A, BAZ2B, BBX, BCL11A, BCL11B, BCL6, BCL6B, BHLHE40, BPTF, BRF2, CAMTA1, CDC5L, CEBPB, CEBPD, CEBPG, CEBPZ, CENPA, CENPB, CENPS, CENPX, CGGBP1, CHAMP1, CHCHD3, CIC, CLOCK, CREB1, CREB3L1, CREB3L2, CREB5, CREBL2, CREBZF, CREM, CSRNP1, CTCF, CUX1, CXXC1, CXXC4, CXXC5, DDIT3, DLX5, DMRT2, DMTF1, DNMT1, DNTTIP1, DOT1L, DR1, DRAP1, E2F2, E2F3, E2F4, EBF1, EBF2, EBF3, EGR1, EGR3, ELF1, ELF2, ELF3, ELK3, ELK4, EOMES, EPAS1, ERF, ERG, ETS1, ETS2, ETV1, ETV3, ETV5, ETV6, FLI1, FOS, FOSB, FOSL2, FOXC1, FOXC2, FOXG1, FOXJ3, FOXK1, FOXM1, FOXN2, FOXN3, FOXO1, FOXO3, FOXP1, FOXP3, FOXP4, FOXS1, GABPA, GATA2, GATA3, GATAD2A, GATAD2B, GLI3, GLIS2, GLYR1, GMEB1, GPBP1, GPBP1L1, GRHL3, GTF2B, GTF2I, GTF3A, GZF1, HAND2, HES1, HES4, HES6, HEY1, HHEX, HIC1, HIF1A, HIF3A, HIVEP1, HIVEP3, HLX, HMBOX1, HMG20A, HMG20B, HMGA1, HMGN3, HOXA3, HOXB3, HOXB4, HOXD1, HSF1, IKZF1, IKZF2, IKZF4, INSM1, IRF1, IRF2, IRF3, IRF4, IRF5, IRF7, IRF8, JAZF1, JUN, JUNB, JUND, KAT7, KCMF1, KCNIP3, KDM2A, KDM5B, KIN, KLF10, KLF13, KLF15, KLF2, KLF3, KLF5, KLF6, KLF7, KMT2A, KMT2B, LCOR, LCORL, LEF1, LYL1, MAF, MAFB, MAFF, MAFG, MAX, MAZ, MBD1, MBD2, MBD3, MBD4, MBNL2, MECOM, MECP2, MEF2A, MEF2C, MEF2D, MEIS1, MEIS2, MEOX1, MEOX2, MGA, MLX, MLXIP, MNT, MSC, MSX1, MTERF2, MTERF3, MTERF4, MTF1, MTF2, MXD1, MXD3, MXD4, MXI1, MYB, MYBL2, MYC, MYNN, MYSM1, NCOA1, NCOA2, NCOA3, NFAT5, NFATC1, NFATC2, NFATC3, NFE2, NFE2L1, NFE2L2, NFE2L3, NFIA, NFIB, NFIC, NFIL3, NFKB1, NFKB2, NFX1, NFYB, NFYC, NKRF, NME2, NR1D2, NR1H2, NR2C1, NR2F1, NR2F2, NR2F6, NR3C1, NR4A1, NR4A2, NR4A3, NR6A1, OLIG1, PA2G4, PAX1, PAX5, PBX1, PBX2, PBX3, PEG3, PHF19, PHF20, PHF21A, PIN1, PKNOX1, PLAG1, PLAGL1, PLSCR1, POU2AF1, POU2F1, POU2F2, PRDM1, PRDM2, PREB, PRRX1, PRRX2, PURA, PURB, RAG1, RARA, RBCK1, RBPJ, REL, RELA, RELB, REST, REXO4, RFX1, RFX5, RLF, RORA, RREB1, RUNX1, RUNX2, RUNX3, RXRA, SAFB, SAFB2, SATB1, SCML4, SCX, SETBP1, SETDB1, SETDB2, SIX1, SIX4, SKI, SKIL, SLC2A4RG, SMAD1, SMAD4, SMAD5, SMYD3, SNAI1, SNAPC5, SON, SOX11, SOX17, SOX18, SOX4, SOX6, SOX7, SP1, SP100, SP110, SP140L, SP3, SPEN, SPIB, SREBF1, SREBF2, SRF, STAT1, STAT2, STAT3, STAT5A, STAT5B, STAT6, TBPL1, TBX2, TCF12, TCF3, TCF4, TCF7, TCF7L1, TCF7L2, TEAD1, TEAD2, TEAD3, TERF1, TERF2, TET1, TET2, TF, TFAP2C, TFDP1, TFDP2, TFE3, TFEC, TGIF1, TGIF2, THAP1, THAP11, THAP12, THAP5, THAP7, THRA, THYN1, TIGD1, TMF1, TOPORS, TP53, TP63, TRPS1, TSC22D1, TSHZ1, TSHZ2, TTF1, TWIST1, UBP1, USF1, USF2, USF3, VEZF1, XBP1, XPA, YBX1, YBX3, YY1, ZBED11, ZBED3, ZBED5, ZBTB1, ZBTB10, ZBTB11, ZBTB18, ZBTB20, ZBTB21, ZBTB35, ZBTB43, ZBTB44, ZBTB5, ZBTB7A, ZBTB7B, ZC3H8, ZEB1, ZEB2, ZFAT, ZFHX3, ZFHX4, ZFP91, ZFX, ZGPAT, ZHX1, ZHX2, ZNF146, ZNF148, ZNF207, ZNF217, ZNF22, ZNF24, ZNF277, ZNF280D, ZNF281, ZNF292, ZNF322, ZNF326, ZNF358, ZNF362, ZNF366, ZNF385A, ZNF385D, ZNF395, ZNF414, ZNF423, ZNF428, ZNF444, ZNF451, ZNF462, ZNF467, ZNF511, ZNF516, ZNF518A, ZNF521, ZNF524, ZNF532, ZNF580, ZNF581, ZNF608, ZNF609, ZNF618, ZNF639, ZNF644, ZNF652, ZNF654, ZNF672, ZNF688, ZNF703, ZNF704, ZNF706, ZNF711, ZNF750, ZNF770, ZNF787, ZNF800, ZNF821, ZNF827, ZNF830, ZSCAN18

Column: elife-91037-supp1.xlsx-Supplementary_file_1f-Unnamed_2
Genes (42): ATF3, ATF4, BHLHE40, CEBPD, CREM, ELF2, EOMES, ETS1, ETV3, ETV6, FOS, FOSL2, FOXO3, FOXP1, HES1, IRF4, IRF7, IRF8, JUN, JUNB, JUND, KLF2, MAF, MEF2C, MNT, MYBL2, NR3C1, NR4A1, NR4A2, POU2F2, RORA, RUNX2, RUNX3, SATB1, SOX4, SPIB, TCF4, TCF7, TF, XBP1, ZBTB18, ZNF652
